Paper: PMC3564946
Source: Rummagene, which extracts columns of genes from supplementary tables. Genes are given as human symbols even where the study used another organism, and not in the table's order.

Column: pone.0054232.s010.docx-0-Table_S3_highly_suggestive_hits_p_9_99E-06_from_the_secondary_GWAS_of_individuals_without_hypertension_3
Caption: for age, sex and site specific population stratification covariates (study site or principal components), **Table S3**  Highly suggestive hits (p<9.99E−06) from the secondary GWAS of individuals without hypertension. (DOCX)  Click here for additional data file
Genes (16): ANXA10, ARHGAP42, ARRDC4, BMP4, GABARAPL1, GRIN2B, HES1, HLA-C, IGFBP7, MED13L, NFATC1, NOVA1, OTOS, PCDH18, PRPS1L1, SRC

Column: pone.0054232.s011.docx-0-Table_S4_association_between_known_diabetes_SNPs_and_retinopathy_in_subjects_without_diabetes_2
Caption: retinopathy (p<4.8×10−4) in the primary analytical group or either subgroup stratified by hypertension status, **Tables S4**  Meta-analysis results in SNPs associated with diabetes. (DOCX)  Click here for additional data file
Genes (31): ABCC8, ADAMTS9, ADCY5, ARAP1, BCL11A, CDKAL1, FTO, GCK, GCKR, HHEX, HMGA2, HNF1B, IGF2BP2, IRS1, JAZF1, KCNJ11, KCNQ1, KLF14, MTNR1B, NOTCH2, PPARG, PRC1, PROX1, SLC30A8, TCF7L2, THADA, TLE4, TP53INP1, WFS1, ZBED3, ZFAND6
